Paper: PMC6995521
Source: Rummagene, which extracts columns of genes from supplementary tables. Genes are given as human symbols even where the study used another organism, and not in the table's order.

Column: biomolecules-09-00867.nxml--Protein
Caption: increased and that of 3 proteins was decreased in the Cyp27a1−/−Cyp46a1−/−Soat1−/− vs. WT retina (**Table 2**)  Proteins with significant changes in abundance (≥1.5-fold) in the Cyp27a1−/−Cyp46a1−/−Soat1−/− (TKO) vs. C57BL/6J (WT) retina. Protein grouping is by process and shows each protein only in one group despite the involvement in multiple processes. Proteins with a decreased expression are in boldTKOASAP1ATP1A2CHGAHDAC6PAFAH1B2PI4KASEPT6SRP19TAGLN2TAGLN3TINAGL1Energy HomeostasisACAA2ASAH1BPHLGAAGALELAMTOR3PDHXPSAT1SLC14A1DNA/RNA Processing, Transcription, Regulation of Transcription and TranslationEEF1DGTF2E1NIPBLNR2E3NXF1PDS5ARORBRPA3U2AF2InflammationANP32BCD59AOGFRPRKRASERPINA1ETRAFD1WDFY1Synaptic functionGAP43GPM6AKCTD8RAB4BUbiquitinationCUL1STUB1UCHL5
Genes (39): ACAA2 ANP32B ASAH1 ASAP1 ATP1A2 BPHL CHGA CUL1 EEF1D GAA GALE GAP43 GTF2E1 HDAC6 KCTD8 LAMTOR3 NIPBL NR2E3 NXF1 OGFR PAFAH1B2 PDHX PDS5A PI4KA PRKRA PSAT1 RORB RPA3 SEPTIN6 SLC14A1 SRP19 STUB1 TAGLN2 TAGLN3 TINAGL1 TRAFD1 U2AF2 UCHL5 WDFY1
